Gene lists read by software from the paper's tables and supplementary files (Rummagene). Names were converted to human gene symbols, whatever the organism studied; row order is not kept.

Genes (9): CAP1, CTDSPL2, IER3, IQGAP1, MUC4, PDE4D, SACK1A, TP53BP2, WASF3
Column: ijbsv21p0063.nxml-Table_1-Target

Genes (5): CD44, MDH1, MGAT5, MUC1, TNFRSF1A
Column: ijbsv21p0063.nxml-Table_2-Target

Paper: PMC11667816
